Paper: PMC3702434
Gene lists read by software from the paper's tables and supplementary files (Rummagene). Names were converted to human gene symbols, whatever the organism studied; row order is not kept.

Column: 1476-4598-12-56-S3.docx-0-Symbol
Caption: transfection resulted in a strong overexpression of EpCAM in comparison to control cells (Figure **3**)  Additional file 3: Table S1Affymetrix chip analysis of HMECs (n = 3) adenovirally transfected to overexpress EpCAM. Gene expression in EpCAM transfected cells was quantified relative to respective control transfections with GFP. Mean ± standard deviation (SD)  Click here for file
Genes (19): ADAMTS6 CCNB3 CCND3 CDK3 COX10 EGF EPCAM IMMP2L JUN MTM1 MYC NCOA7 PDE3B PLAU PNCK SDF2L1 VEGFC WNT1 WNT7B
